Source: Rummagene, which extracts columns of genes from supplementary tables. Genes are given as human symbols even where the study used another organism, and not in the table's order.

Genes (827): A2M, ABCA12, ABCC8, ABHD17A, ABTB2, ACACB, ACTR8, ACVRL1, ADAMTS12, ADAMTS16, ADAMTS18, ADAMTS2, ADAMTSL3, ADCY5, ADGRB3, ADGRF3, ADGRG4, ADGRV1, ADRM1, AEBP1, AFDN, AFF4, AGRN, AHCTF1, AKAP12, AMER1, AMOT, AMOTL2, AMPH, ANGPTL3, AP1G1, AP2M1, AP3D1, AP4M1, AP5M1, APBA3, APC2, APEH, APOA1, APOA4, APOB, AQR, AREL1, ARFGEF1, ARFGEF3, ARHGAP18, ARHGAP23, ARHGAP30, ARHGAP5, ARHGAP6, ARHGEF18, ARID1A, ARID1B, ARID2, ARNT2, ARSJ, ASCC3, ASTE1, ASXL1, ATG14, ATL3, ATM, ATMIN, ATP10A, ATPAF2, ATR, ATXN1L, ATXN2, ATXN7L2, B3GLCT, B4GALNT4, BCKDHB, BCL9, BCL9L, BICC1, BICRA, BICRAL, BIRC6, BLTP1, BLTP3A, BLTP3B, BPTF, BRAP, BRCA2, BSN, BSX, BTBD8, CAD, CAMSAP2, CAMTA1, CARF, CARMIL3, CASKIN1, CASP8AP2, CAST, CBX2, CCAR1, CCDC141, CCDC146, CCDC157, CCDC170, CCDC171, CCDC18, CCDC180, CCDC186, CCDC30, CCDC88C, CCDC89, CCHCR1, CCSER1, CCSER2, CDC123, CDC42BPB, CDCA2, CENPF, CEP126, CEP128, CEP290, CEP350, CEP85, CEP97, CFAP251, CFAP65, CFAP99, CGN, CGNL1, CHMP7, CIAO3, CIC, CIP2A, CIT, CKAP4, CLOCK, CNKSR1, CNN1, CNN2, CNN3, CNTLN, CNTNAP1, COBLL1, COG7, COL27A1, COL5A2, COL7A1, COLEC12, COPB1, COPB2, CPA1, CPAP, CPEB4, CPNE5, CREB1, CREBBP, CRHBP, CRTC1, CSMD2, CSPG4, CTIF, CTNNA1, CTTNBP2, CUX2, CYP20A1, DAGLA, DCC, DCLRE1A, DCUN1D1, DDX1, DDX20, DDX24, DDX27, DDX47, DDX6, DENND2A, DENND4B, DGKI, DHX38, DHX40, DHX8, DLGAP2, DLGAP3, DLGAP4, DLX1, DLX3, DLX5, DLX6, DMXL2, DNAH1, DNAH11, DNAH3, DNAH7, DNAI1, DNAJC1, DNMBP, DOCK10, DOCK4, DOLPP1, DRC2, DSCAML1, DSPP, DTL, DUOX2, DUSP6, DUSP7, DYNC1H1, DYNC2I2, EDC4, EEA1, EGR1, EIF2AK4, EIF3D, ELFN1, ELL, EMX2, ENTREP1, EP300, EPC1, EPG5, ERC2, ERCC3, ESCO1, ESPL1, ETAA1, EVPL, EWSR1, EXO1, EXOC3, EXOC3L4, EXT1, EYA1, FAF1, FAM169A, FAM171A2, FAM171B, FAM184B, FAM222B, FANCD2, FANCI, FANCM, FAT2, FBN2, FBXL4, FBXO40, FETUB, FGD6, FH, FHAD1, FILIP1, FMO5, FNBP4, FNIP2, FOCAD, FOXK1, FOXN4, FOXO3, FRMD4A, FRMD4B, FRMPD4, FRYL, FUBP3, FYCO1, FZD3, GAB2, GAS2L2, GATB, GCC1, GCN1, GEMIN4, GLE1, GLI2, GLI3, GLIS3, GMEB2, GMIP, GOLGA2, GOLGA5, GOLGB1, GPATCH8, GPR158, GPR179, GPS2, GRAMD1B, GRB14, GREB1L, GRIPAP1, GSX1, GTF2H1, GTF2H4, GTF3C1, GTPBP4, HACE1, HAUS5, HCFC1, HEATR1, HECTD4, HECW1, HECW2, HEG1, HELB, HERC1, HERC2, HID1, HIP1R, HIRA, HIVEP1, HIVEP2, HIVEP3, HMBOX1, HMCN1, HMX3, HNF1A, HNRNPUL1, HOXA2, HOXB2, HS3ST2, HS6ST2, HSCB, HSH2D, HSP90B1, HSPG2, HTT, HUWE1, ICA1L, IGDCC4, IGF2BP2, IGF2R, IGSF9B, IL20RA, IL2RB, ING2, INSR, INTS2, INTS5, IQSEC2, IQUB, IRAK3, IRX1, ITPR1, JAKMIP3, JARID2, JMY, JUP, KANSL1L, KAT6A, KAZN, KBTBD2, KCMF1, KCNH3, KCNQ5, KCNT2, KDF1, KDM3B, KDM4B, KDM5B, KDM6A, KEAP1, KIDINS220, KIF11, KIF15, KIF19, KIF20B, KIF21B, KIF26B, KIF5B, KIRREL1, KIRREL3, KLHL12, KMT2A, KMT2C, KMT2E, KRT17, KTI12, LAMC3, LAMTOR1, LARP1, LARP4B, LARS2, LDB1, LDB2, LENG8, LGI1, LGI3, LMO7, LMOD2, LRBA, LRFN5, LRIF1, LRIG1, LRP1, LRP2, LRRC7, LRRC71, LRRN1, LRRTM2, LRWD1, LSM12, LZTS1, LZTS3, MAK16, MAML1, MAMSTR, MAP1B, MAP3K1, MAP3K14, MAP4K5, MAPK6, MAPKAPK5, MAST1, MAST2, MAST4, MCM3AP, MCRIP2, MDM2, MED12, MED13, MED14, MED15, MED17, MEI1, MIA3, MIB1, MIDEAS, MIDN, MIPOL1, MMS19, MMS22L, MOCOS, MORC3, MPP3, MSANTD2, MTBP, MTCL2, MTHFD1, MTX2, MYH6, MYH7, MYH7B, MYO3A, MYO5C, MYO6, MYSM1, N4BP1, N4BP2, NAV3, NBEAL1, NBEAL2, NBN, NCAPD2, NCOA5, NDST4, NDUFAF6, NDUFAF7, NES, NF1, NFE2L2, NHSL2, NIBAN1, NID1, NID2, NKX2-3, NLRC3, NOD1, NOS2, NOTCH1, NPAT, NPHP4, NPTX1, NR2F2, NRIP1, NSD3, NTRK2, NUFIP2, NUMA1, NUP153, NUP160, NUP205, NUP54, NUP62, OLFML2B, OSBPL11, OSBPL6, OTOA, OTULIN, OXSR1, PABPC1, PABPC1L, PAICS, PAN3, PAPPA, PAX6, PAX7, PCDHGA12, PCF11, PCM1, PCNT, PCNX1, PCNX2, PDE4DIP, PDZD2, PDZD4, PEF1, PER1, PER2, PER3, PEX2, PHC1, PHC2, PHC3, PHF12, PHF2, PHF20L1, PI4K2A, PI4KA, PIK3C2A, PIK3C3, PIK3CA, PIK3R2, PIK3R3, PIP5KL1, PKHD1L1, PKNOX1, PKNOX2, PLEKHA2, PLEKHD1, PLEKHH2, PLEKHM2, PLEKHO1, PLIN2, PLXDC2, PLXNA3, PLXNB2, PLXNB3, PNN, POLA1, POLE, POLG, POLL, POLR1A, POU1F1, POU6F1, PPARGC1A, PPARGC1B, PPIL1, PPP1R21, PPP2R5E, PRICKLE1, PRKCSH, PRKDC, PROM2, PRPF8, PRR36, PRRC2C, PSMA6, PSME4, PSMG3, PTAR1, PTCH2, PTPN21, PTPN4, PTX4, PYGO1, R3HDM1, R3HDM2, RAB3GAP2, RAD50, RALGAPA2, RALGAPB, RANBP9, RAPH1, RASAL2, RASGRF2, RASGRP1, RAVER2, RBM14, RBM15, RBM17, RBM19, RBM27, RBM33, RBM5, RBPJL, RC3H1, RECQL4, RERE, REV3L, RFFL, RFWD3, RFX1, RFX6, RFX7, RHBDF1, RHOU, RIPK2, RLF, RMI1, RNF11, RNF115, RNF157, ROBO1, ROBO2, ROBO3, ROCK2, ROS1, RPRD2, RS1, RUNDC1, RYR3, SACK1B, SACK1C, SACK1D, SALL4, SAMD14, SAMD4B, SAPCD2, SART3, SATB2, SBF1, SCAF11, SCAF8, SCAMP1, SCLT1, SDK2, SEC16A, SEC23B, SEC23IP, SEC24B, SEC24D, SEC31B, SENP7, SESTD1, SETBP1, SETD1A, SETD2, SETD3, SETD5, SH3RF1, SHANK1, SHLD2, SIK1, SIKE1, SIN3A, SIN3B, SIX4, SKIC2, SKIC3, SLC17A9, SLC35B3, SLC39A6, SLC47A1, SLC6A1, SLITRK2, SLITRK3, SLK, SLMAP, SLX4, SMARCD1, SMC1A, SMC1B, SMC2, SMG1, SMURF2, SNRNP200, SNRNP48, SNX6, SP2, SPAG5, SPEN, SPHKAP, SPICE1, SPRY3, SPTBN1, SPTBN5, SRF, SRSF4, STAT4, STAT5B, STIL, STK33, STX17, STX1B, STX4, STX6, SUPT6H, SVIL, SYCP2, SYCP3, SYNE1, SYNGAP1, SZT2, TACC3, TAF1, TAF15, TAF2, TAF4, TAF6, TAF8, TANC1, TANC2, TBC1D32, TBC1D4, TBC1D8B, TBCD, TBPL2, TBR1, TECPR2, TELO2, TENM1, TENM4, TEPSIN, TERF2IP, TET3, TEX9, TFAP2B, TG, TGFBRAP1, THSD1, THSD4, THSD7A, THSD7B, TICRR, TIMM8A, TIPARP, TLN1, TMEM116, TMEM131, TMF1, TNNI3K, TNRC18, TNS1, TNXB, TONSL, TOX3, TOX4, TP63, TPR, TRAF3IP3, TRAIP, TRAK2, TRAPPC8, TRIM25, TRIM8, TRIO, TRIP11, TRIP12, TRUB2, TSGA10, TTBK2, TTC16, TTF1, TULP4, TYK2, UBAP2, UBE4B, UBQLN4, UBR4, UFL1, UGGT2, UIMC1, UNC13A, UNC5B, UPF1, USH2A, USO1, USP24, USP31, USP32, USP38, USP53, USP54, UTRN, VPS33B, VPS36, VPS52, VPS9D1, VSIG10, VWA5B1, VWA7, VWF, WAPL, WASHC4, WDFY3, WDFY4, WDHD1, WDR93, WNK4, WRN, WWC1, WWP2, XAB2, XDH, XPO1, XPO5, XPO7, YTHDC2, ZBTB2, ZBTB21, ZBTB25, ZBTB3, ZBTB40, ZBTB5, ZC3H12A, ZEB1, ZFHX4, ZFR, ZHX2, ZMIZ1, ZMYM2, ZMYM4, ZNF106, ZNF142, ZNF143, ZNF148, ZNF239, ZNF281, ZNF292, ZNF335, ZNF362, ZNF366, ZNF462, ZNF507, ZNF518A, ZNF536, ZNF574, ZNF592, ZNF609, ZNF804A, ZRANB1, ZZEF1
Column: srep19050-s1.xls-gProfiler-Name
Caption: Supplementary Information

Paper: PMC4705472
